Paper: PMC7919747
Source: Rummagene, which extracts columns of genes from supplementary tables. Genes are given as human symbols even where the study used another organism, and not in the table's order.

Column: Table_2.docx-0-Gene
Caption: expression level between orbital fibroblasts from patients with active GO versus inactive GO ( **Supplementary Table 2**)  Click here for additional data file
Genes (24): AKT1S1, ANKRD13A, CDC42EP1, CIC, COL6A1, EPHX1, FBN2, FBXO4, GFER, GSDMD, HLA-A, KIFBP, NCAM2, NFKB1, PACSIN3, PCNT, PPP1R21, PSMB4, RNF213, RSF1, SMC3, UBA7, UBE3A, UGDH

Column: Table_1.docx-0-Gene
Caption: (ABL) and TaqMan gene expression assays (Life technologies, Foster, CA) used are listed in **Supplementary Table 1**  Click here for additional data file
Genes (24): ANKRD11, CDC42BPB, COL6A1, DNMT1, DNMT3A, DNMT3B, FBN2, GFER, GSDMD, HLA-A, KIAA1143, MT1X, NCAM2, NFKB1, PACSIN2, PACSIN3, PPP1R7, PSMB4, SLC39A8, SMC3, TET1, TET2, TET3, UGDH

Column: Table_4.docx-0-Gene
Caption: active GO compared with orbital fibroblasts from inactive GO patients ( Figure 5 and **Supplementary Table 4**)  Click here for additional data file
Genes (66): ACAD9, ADGRV1, AIRE, AMACR, AP1M1, BZW1, CAPRIN2, CAVIN3, CDC42BPB, CDH15, CLIC6, CMTM8, COLEC11, CR1L, DPP9, EFEMP1, EFHD2, ENTPD3, ERICH1, ERN2, FZD5, GAL3ST3, HLA-A, HS3ST2, HTR1A, IAH1, KCNJ9, KCTD18, LCLAT1, LIPT1, LRRC24, MXRA7, NADK2, NFIC, NRG1, OSGIN1, PACSIN2, PHLDB1, PHLDB2, PPP1R7, PRKCB, PSMD2, PSORS1C1, RAP1GDS1, RBFOX3, REPS1, RNF168, ROR1, RPN1, SCMH1, SCUBE2, SEC24D, SIM2, SIN3A, SKAP1, TAFA5, TM9SF1, TMEM120A, TMEM176B, TMEM237, TNIK, TOX2, TRIM61, WDR55, WNK4, ZNF562

Column: Table_3.docx-0-Gene
Caption: were hypermethylated in the orbital fibroblasts from active GO patients ( Figure 4 and **Supplementary Table 3**)  Click here for additional data file
Genes (106): ABTB3, ADAP1, AHNAK2, ANKRD11, ATP5MC1, BARHL1, BCAP29, C1orf52, C2CD4A, CAMK1D, CAMTA1, CATSPERZ, CBX7, CD248, CHERP, CHSY1, CPLX2, CPQ, CPT1A, CTSZ, DAXX, DBR1, DGKQ, DKK1, DMTF1, DTNBP1, EGR1, EIF2AK3, FADS3, FAM110A, FAM162B, FBXO16, FGF18, FHIT, FLNB, FOXJ1, FZD1, GABRA4, GDF6, GNAO1, GNG7, GPR6, GRID2, HDGFL3, HFE, HOXD1, HTATIP2, IER2, ITIH3, KCNAB1, KCNJ10, KIAA1143, KIF26A, LBX2, LHX2, LIN52, LZTS2, MAB21L1, MAK16, MATN2, MCM6, MLH1, MYOM2, NAAA, NADSYN1, NAV2, NBEA, NDC1, NIPAL2, NKX3-1, NTF3, NXN, OR2L13, PAQR5, PAX6, PCBD1, PFDN4, PPM1A, PRDM7, RETREG2, RMI2, RNF141, RNF207, RPH3AL, RXFP3, SERTAD3, SGO2, SKP2, SLC45A3, SLIT2, SPAG1, STN1, TAGLN3, TICRR, TMEM87A, TMEM87B, TRIM2, TTC12, TTLL7, UNC13A, WDR37, WDSUB1, WRAP73, ZFP64, ZNF234, ZNF667
